Paper: PMC5559445
Source: Rummagene, which extracts columns of genes from supplementary tables. Genes are given as human symbols even where the study used another organism, and not in the table's order.

Column: 41598_2017_Article_9106.nxml--Unnamed_0
Caption: PS and ES was performed as described above, and mice were sacrificed 2**4**  PCR primers for RT-PCR analysisGABRDGAPDHKCNJ13PRKCDRAMP3SGK1SGK1.1
Genes (6): GABRD, GAPDH, KCNJ13, PRKCD, RAMP3, SGK1
